Gene lists read by software from the paper's tables and supplementary files (Rummagene). Names were converted to human gene symbols, whatever the organism studied; row order is not kept.

Genes (9): FBLN2, GPER1, TOMM34, MT1G, FHL2, RABL3, PSAT1, CD24, COL8A1
Column: pone.0022856.s007.xlsx-Down-reg-overrep-bp-BINGO-Unnamed_128

Genes (8): DHCR24, BAMBI, EMG1, ZWILCH, TERF1, LPCAT1, POLA2, PAXIP1
Column: pone.0022856.s007.xlsx-Down-reg-overrep-bp-BINGO-Unnamed_129

Genes (8): CCN1, TJP3, NCAPG2, COL4A1, ITM2C, SKP2, USP44, CDK18
Column: pone.0022856.s007.xlsx-Down-reg-overrep-bp-BINGO-Unnamed_130

Genes (8): TMEM125, ITM2A, TJP2, MTARC1, DUSP6, ZNF649, MYO5C, AP3B1
Column: pone.0022856.s007.xlsx-Down-reg-overrep-bp-BINGO-Unnamed_131

Genes (10): TEX10, JARID2, NCBP1, MCM2, NAGPA, CCKBR, ETS1, ARG2, PNO1, COLEC12
Column: pone.0022856.s007.xlsx-Down-reg-overrep-bp-BINGO-Unnamed_132

Genes (9): CCDC138, ANXA1, CNPY2, MCM3, CDC45, CNIH4, BCKDHB, RPL36A, NT5DC3
Column: pone.0022856.s007.xlsx-Down-reg-overrep-bp-BINGO-Unnamed_133

Genes (10): CYYR1, MXRA5, CRISPLD2, CDC123, ANXA5, HEPH, PCM1, PRP4K, MCM4, SNAI2
Column: pone.0022856.s007.xlsx-Down-reg-overrep-bp-BINGO-Unnamed_134

Genes (10): ALG11, MPZL2, MCM5, NUP210, SIRPA, APRT, CDS1, TMEM123, APOBEC3H, CDC25C
Column: pone.0022856.s007.xlsx-Down-reg-overrep-bp-BINGO-Unnamed_135

Genes (9): MCM6, LCN15, RPP40, PASK, NAT10, CDC25A, RPL34, PI4K2B, AFP
Column: pone.0022856.s007.xlsx-Down-reg-overrep-bp-BINGO-Unnamed_136

Genes (11): FBLN1, COL6A3, PHF13, NFXL1, KLHL3, PGAP3, COL4A6, STOM, PABPC1, ORC1, NOL11
Column: pone.0022856.s007.xlsx-Down-reg-overrep-bp-BINGO-Unnamed_137

Genes (11): SLC16A5, FERMT2, FBL, NT5DC1, JADE3, EIF4EBP2, NME4, SREK1, CTSK, AVEN, TBC1D4
Column: pone.0022856.s007.xlsx-Down-reg-overrep-bp-BINGO-Unnamed_138

Genes (10): FBLN2, COL4A5, MFHAS1, PYM1, WDR27, RECQL4, ADAM19, ST14, FERMT1, C1QBP
Column: pone.0022856.s007.xlsx-Down-reg-overrep-bp-BINGO-Unnamed_139

Genes (10): RASL11B, SUSD3, YEATS4, ZNF185, JADE2, SLC16A9, TTLL4, TIA1, RPS15, CTSC
Column: pone.0022856.s007.xlsx-Down-reg-overrep-bp-BINGO-Unnamed_140

Genes (11): TGIF1, SLFN12, FBXO28, CDCP1, AMDHD2, EEF1E1, NTF3, PSME4, FLRT3, TRIM45, NOP14
Column: pone.0022856.s007.xlsx-Down-reg-overrep-bp-BINGO-Unnamed_141

Genes (11): GLI3, FLRT2, GARIN5A, CTSH, TGFBI, EMILIN2, GFPT2, RPF2, TGIF2, SLC27A2, ORC3
Column: pone.0022856.s007.xlsx-Down-reg-overrep-bp-BINGO-Unnamed_142

Genes (9): TMPRSS2, LRRN1, RPS27A, COL16A1, FANCL, GRB14, IFT74, KATNAL2, RBM12
Column: pone.0022856.s007.xlsx-Down-reg-overrep-bp-BINGO-Unnamed_143

Genes (10): GGA2, GABRB3, METTL27, EMILIN1, POC1A, NET1, ART5, SHMT1, BCAT1, SS18L2
Column: pone.0022856.s007.xlsx-Down-reg-overrep-bp-BINGO-Unnamed_144

Genes (9): CMC1, FANCI, SMPD2, SPDL1, MMP9, APEX2, COCH, NLGN4Y, ARGLU1
Column: pone.0022856.s007.xlsx-Down-reg-overrep-bp-BINGO-Unnamed_145

Genes (8): TTK, SEH1L, ACTC1, NOLC1, GGCT, KANK2, C2CD2, CD248
Column: pone.0022856.s007.xlsx-Down-reg-overrep-bp-BINGO-Unnamed_146

Genes (9): MAT2A, TMEM126A, TPM2, FOXO1, RCBTB2, ITGB3BP, APCDD1L, COL2A1, ERBB3
Column: pone.0022856.s007.xlsx-Down-reg-overrep-bp-BINGO-Unnamed_147

Genes (10): ERP27, SEC14L5, PPRC1, SNU13, MRPL42, OLFML3, SELENOP, PMEL, TPM1, NT5DC3
Column: pone.0022856.s007.xlsx-Down-reg-overrep-bp-BINGO-Unnamed_148

Genes (10): TMEM126B, SFN, DNAJC9, ERBB2, CST1, GCAT, FANCG, PAK1IP1, TPM4, APOBEC3H
Column: pone.0022856.s007.xlsx-Down-reg-overrep-bp-BINGO-Unnamed_149

Genes (10): TCF7L1, TACC3, STK26, PGRMC2, SYT6, MMP1, POLR2D, TMEM119, FANCB, RPL26
Column: pone.0022856.s007.xlsx-Down-reg-overrep-bp-BINGO-Unnamed_150

Genes (10): PLCXD1, YBX3, RPS26, MMS19, RGS10, CD2AP, SELENOV, HPRT1, MRPS30, FBXO28
Column: pone.0022856.s007.xlsx-Down-reg-overrep-bp-BINGO-Unnamed_151

Genes (9): DSN1, TAF1B, MXRA5, RNASEH2A, NPAS1, SNRNP40, BMS1, NT5DC1, HOOK1
Column: pone.0022856.s007.xlsx-Down-reg-overrep-bp-BINGO-Unnamed_152

Genes (8): TAF1C, APOBEC3B, RPL29, HAND1, ARAP3, TENT5B, HOOK2, RCL1
Column: pone.0022856.s007.xlsx-Down-reg-overrep-bp-BINGO-Unnamed_153

Genes (9): HIF1A, RPS21, CCNB1, FGF8, SRSF7, UCK2, ICAM3, SLC25A21, SLC66A3
Column: pone.0022856.s007.xlsx-Down-reg-overrep-bp-BINGO-Unnamed_154

Genes (10): ZBTB24, SET, SRSF5, WNT1, DNMT3B, MSH6, CYP2J2, CCNB2, RDM1, TIMELESS
Column: pone.0022856.s007.xlsx-Down-reg-overrep-bp-BINGO-Unnamed_155

Genes (9): RPS6KA1, ASMTL, TELO2, NDUFA9, CNMD, SLC20A1, RBBP8, PTGIS, RPS24
Column: pone.0022856.s007.xlsx-Down-reg-overrep-bp-BINGO-Unnamed_156

Genes (7): ZNF385B, LARGE1, PROK2, MSH2, CCDC86, CLEC2D, MCOLN3
Column: pone.0022856.s007.xlsx-Down-reg-overrep-bp-BINGO-Unnamed_157

Genes (9): H2AZ1, BLMH, AHSP, DTX2, LAD1, RNF135, PCNX1, RPL21, ELF3
Column: pone.0022856.s007.xlsx-Down-reg-overrep-bp-BINGO-Unnamed_158

Genes (11): POLR3G, NFE2L3, ZDHHC16, KIF18A, TMEM126A, CGNL1, LXN, CENATAC, TRIM45, ELOA, MRPL37
Column: pone.0022856.s007.xlsx-Down-reg-overrep-bp-BINGO-Unnamed_159

Genes (8): CPVL, POLR3K, PIEZO1, MCOLN2, CUZD1, MRPL32, TMEM126B, EME1
Column: pone.0022856.s007.xlsx-Down-reg-overrep-bp-BINGO-Unnamed_160

Genes (10): PERP, SLC25A26, BAIAP2L2, CCDC18, PITX1, DCUN1D5, TMEM209, ZDHHC12, PPFIBP2, PPP1R13L
Column: pone.0022856.s007.xlsx-Down-reg-overrep-bp-BINGO-Unnamed_161

Genes (9): FBXO11, PLA2G7, GNL2, HASPIN, MRPL35, TACC3, BAIAP2L1, BNIPL, BARD1
Column: pone.0022856.s007.xlsx-Down-reg-overrep-bp-BINGO-Unnamed_162

Genes (11): TM4SF18, LGI1, TRABD, CCDC14, CTNNAL1, WDR70, ADNP2, NPPB, TMEM109, SGK1, MRPL50
Column: pone.0022856.s007.xlsx-Down-reg-overrep-bp-BINGO-Unnamed_163

Genes (10): RMI1, PSMG1, GMNN, SRPX, KCNK1, XPO1, SUCLG2, TMEM63A, COBL, IFRD2
Column: pone.0022856.s007.xlsx-Down-reg-overrep-bp-BINGO-Unnamed_164

Genes (8): PLA2G3, POLE, PCOLCE2, PCDH18, IPO11, SLC44A1, SRFBP1, RBMS1
Column: pone.0022856.s007.xlsx-Down-reg-overrep-bp-BINGO-Unnamed_165

Genes (10): XKR8, GNL3, SLC44A2, KCNN2, ZNF215, RAB11FIP1, ZNF146, ZMYND8, FASTKD4, VSNL1
Column: pone.0022856.s007.xlsx-Down-reg-overrep-bp-BINGO-Unnamed_166

Genes (9): ELP6, MAMDC2, TBC1D31, ATP1A1, TELO2, SRSF1, POC1A, LTV1, CKS2
Column: pone.0022856.s007.xlsx-Down-reg-overrep-bp-BINGO-Unnamed_167

Genes (8): XPO4, ILF3, LRBA, LYPLA1, RPE, BEND3, SLC39A14, ALDH16A1
Column: pone.0022856.s007.xlsx-Down-reg-overrep-bp-BINGO-Unnamed_168

Genes (10): MFAP2, ATP1A2, HACD2, ARL5B, PTK7, SRSF3, SH3D19, CST1, WFIKKN1, CNOT1
Column: pone.0022856.s007.xlsx-Down-reg-overrep-bp-BINGO-Unnamed_169

Genes (10): TET1, FGF2, MFGE8, MGST1, RNF135, POLR3C, IQGAP1, FUT8, SYNE2, SRSF2
Column: pone.0022856.s007.xlsx-Down-reg-overrep-bp-BINGO-Unnamed_170

Genes (11): NR2C2, LYN, SLC39A10, PGM2, ZIC3, RRP9, ITPR3, HAUS8, PIEZO1, ZNF217, MGST2
Column: pone.0022856.s007.xlsx-Down-reg-overrep-bp-BINGO-Unnamed_171

Genes (8): ZDHHC18, PAMR1, ZIC2, MGAT1, MFAP5, ZNF331, TMT1B, CCDC150
Column: pone.0022856.s007.xlsx-Down-reg-overrep-bp-BINGO-Unnamed_172

Genes (9): ZNF544, METTL17, NR2C1, ITPR2, RCBTB2, RFC5, MRPS27, SLTM, WDR62
Column: pone.0022856.s007.xlsx-Down-reg-overrep-bp-BINGO-Unnamed_173

Genes (9): APOA2, TPCN2, PCNA, CLIC1, ZMYM1, TJP1, DCUN1D5, TRIM38, UHRF1
Column: pone.0022856.s007.xlsx-Down-reg-overrep-bp-BINGO-Unnamed_174

Genes (9): HMMR, TTF2, PYGL, TRIM33, RFC3, APOA1, SEPHS1, TM4SF18, ATAD2
Column: pone.0022856.s007.xlsx-Down-reg-overrep-bp-BINGO-Unnamed_175

Genes (9): COBL, CDC50B, CARD10, DCTPP1, ZNF296, MAPK13, IGSF1, PGRMC2, RFC4
Column: pone.0022856.s007.xlsx-Down-reg-overrep-bp-BINGO-Unnamed_176

Genes (8): MAD2L1, SLC25A37, MYCN, CNFN, TFDP1, NAP1L1, PHIP, SIVA1
Column: pone.0022856.s007.xlsx-Down-reg-overrep-bp-BINGO-Unnamed_177

Genes (8): ARHGDIB, H4C12, MTRR, DPPA4, RPN2, BAMBI, SLC25A39, TRMT10C
Column: pone.0022856.s007.xlsx-Down-reg-overrep-bp-BINGO-Unnamed_178

Genes (8): PDIA6, EPB41L2, LY6E, FGFR1, MAMDC2, TJP3, RFC1, ERCC6L
Column: pone.0022856.s007.xlsx-Down-reg-overrep-bp-BINGO-Unnamed_179

Genes (8): LAMC3, TWSG1, FBXO46, MATK, TJP2, TET1, FUT4, CARD11
Column: pone.0022856.s007.xlsx-Down-reg-overrep-bp-BINGO-Unnamed_180

Genes (8): COLGALT1, RDM1, ZSCAN10, SLC15A3, TTC27, FGFR4, MYOF, FYCO1
Column: pone.0022856.s007.xlsx-Down-reg-overrep-bp-BINGO-Unnamed_181

Genes (10): MYO1C, EGFR, ETV4, MRPS15, POGLUT3, RASSF7, PAICS, DNAAF5, RFC2, TAF15
Column: pone.0022856.s007.xlsx-Down-reg-overrep-bp-BINGO-Unnamed_182

Genes (7): EEF1B2, ZNF518A, SEC11A, SERBP1, CLIC3, GOLT1A, OPN3
Column: pone.0022856.s007.xlsx-Down-reg-overrep-bp-BINGO-Unnamed_183

Genes (7): LAD1, BCAR3, PLA2G10, MYO1D, BNIP2, BLM, MTHFD1
Column: pone.0022856.s007.xlsx-Down-reg-overrep-bp-BINGO-Unnamed_184

Genes (8): SPPL2A, RRP15, TMEM63A, RARS1, MTHFD2, CRABP2, CLIC4, SIX3
Column: pone.0022856.s007.xlsx-Down-reg-overrep-bp-BINGO-Unnamed_185

Genes (8): CDC50B, PGM1, XYLT2, GPATCH4, CKAP2L, ICMT, MND1, PI4K2B
Column: pone.0022856.s007.xlsx-Down-reg-overrep-bp-BINGO-Unnamed_186

Genes (9): ACTN1, ZNF681, LRATD2, LRR1, ANKRD1, STC1, SERPINB7, BIRC5, SP110
Column: pone.0022856.s007.xlsx-Down-reg-overrep-bp-BINGO-Unnamed_187

Genes (10): TMEM88, KLHL3, GREM1, FBXO46, CREG1, MPRIP, LAMC2, PROM1, SIX4, CLIC6
Column: pone.0022856.s007.xlsx-Down-reg-overrep-bp-BINGO-Unnamed_188

Genes (9): LAMC1, SERPINB1, TEX15, PNN, ACTN3, TRAF3IP2, TRIM71, FRAT2, PHACTR2
Column: pone.0022856.s007.xlsx-Down-reg-overrep-bp-BINGO-Unnamed_189

Genes (8): TMEM209, GLT8D2, LAMP2, KCNG3, TOM1L1, MRPL45, OSBPL10, DAZAP1
Column: pone.0022856.s007.xlsx-Down-reg-overrep-bp-BINGO-Unnamed_190

Genes (9): MAD2L2, DYSF, SVIL, HDDC2, MYB, VCAN, MYO10, SPC24, GRHL2
Column: pone.0022856.s007.xlsx-Down-reg-overrep-bp-BINGO-Unnamed_191

Genes (9): HDAC1, RAB34, TRABD, SPC25, ANGPT2, MYO1D, ENPP5, LIN9, TIAM2
Column: pone.0022856.s007.xlsx-Down-reg-overrep-bp-BINGO-Unnamed_192

Genes (7): EARS2, KIF20B, PHOSPHO2, SMARCC1, MYC, SLC2A12, THUMPD1
Column: pone.0022856.s007.xlsx-Down-reg-overrep-bp-BINGO-Unnamed_193

Genes (8): PHGDH, CRB3, PA2G4, ZNF281, HAUS8, TMEM177, DERA, CTSV
Column: pone.0022856.s007.xlsx-Down-reg-overrep-bp-BINGO-Unnamed_194

Genes (7): RAB38, FBXO30, MFAP2, TTC31, MRPS27, SPPL2A, TFB2M
Column: pone.0022856.s007.xlsx-Down-reg-overrep-bp-BINGO-Unnamed_195

Genes (8): LOX, STX3, MRPS28, PCOLCE, MYO19, TEX10, SLC2A10, YARS2
Column: pone.0022856.s007.xlsx-Down-reg-overrep-bp-BINGO-Unnamed_196

Genes (7): DOCK6, KIF20A, SACK1D, MFAP5, RFX5, GCNT2, DISP1
Column: pone.0022856.s007.xlsx-Down-reg-overrep-bp-BINGO-Unnamed_197

Genes (9): MPRIP, CEP83, CAST, GPBP1L1, GXYLT1, SLC45A3, MPDU1, HMGB2, MRPS25
Column: pone.0022856.s007.xlsx-Down-reg-overrep-bp-BINGO-Unnamed_198

Genes (8): HMGB3, F2RL1, E2F3, ARGLU1, DCTPP1, DAZL, ZDHHC5, ITGA11
Column: pone.0022856.s007.xlsx-Down-reg-overrep-bp-BINGO-Unnamed_199

Genes (7): TNFRSF12A, ITGA10, EIF5A, GTF2H4, IMPA2, USP1, PLEKHA4
Column: pone.0022856.s007.xlsx-Down-reg-overrep-bp-BINGO-Unnamed_200

Genes (9): PKMYT1, CA11, NBEAL2, CHEK1, ATL2, SIPA1, TPX2, MYO19, KCTD9
Column: pone.0022856.s007.xlsx-Down-reg-overrep-bp-BINGO-Unnamed_201

Genes (6): CHEK2, APOC1, C1GALT1, E2F7, PMAIP1, TRERF1
Column: pone.0022856.s007.xlsx-Down-reg-overrep-bp-BINGO-Unnamed_202

Genes (9): PPIH, TIAL1, DDX52, ATL3, CCNG1, VIPR1, TOP1MT, MTFP1, TSKU
Column: pone.0022856.s007.xlsx-Down-reg-overrep-bp-BINGO-Unnamed_203

Genes (8): TM9SF3, UPF2, USO1, SLC4A11, EXTL2, DARS2, DSE, DENND2C
Column: pone.0022856.s007.xlsx-Down-reg-overrep-bp-BINGO-Unnamed_204

Genes (8): SLC25A13, CWC27, CAD, PPHLN1, ANO10, TJAP1, SNRPB, SETX
Column: pone.0022856.s007.xlsx-Down-reg-overrep-bp-BINGO-Unnamed_205

Genes (10): DOCK1, ZNF185, PPIG, ATL2, PDK3, SNRPA, KHDC4, PAWR, KCNMB1, CHSY3
Column: pone.0022856.s007.xlsx-Down-reg-overrep-bp-BINGO-Unnamed_206

Genes (9): RIPK2, NMRAL1, LYAR, SLC25A10, SDC4, POLE2, SS18L2, ZNF165, TLCD1
Column: pone.0022856.s007.xlsx-Down-reg-overrep-bp-BINGO-Unnamed_207

Genes (8): C2CD2, ACSM3, ATL3, METTL3, PPIC, HLA-DMB, ZMPSTE24, SLC38A1
Column: pone.0022856.s007.xlsx-Down-reg-overrep-bp-BINGO-Unnamed_208

Genes (7): RPL6, TFRC, RNF26, PTMA, DPH2, DTL, WDR43
Column: pone.0022856.s007.xlsx-Down-reg-overrep-bp-BINGO-Unnamed_209

Genes (6): PRSS23, THADA, METTL1, SNRPF, ERP27, CLN6
Column: pone.0022856.s007.xlsx-Down-reg-overrep-bp-BINGO-Unnamed_210

Genes (9): SNRPG, PLPP2, KATNAL2, POLQ, ERP29, SPCS3, TEK, MFSD8, SHROOM3
Column: pone.0022856.s007.xlsx-Down-reg-overrep-bp-BINGO-Unnamed_211

Genes (10): METTL13, DSCC1, CDH11, RRS1, L1TD1, TEF, LAMB1, SORD, FILIP1, SYNGR1
Column: pone.0022856.s007.xlsx-Down-reg-overrep-bp-BINGO-Unnamed_212

Genes (9): CMC1, GCNT1, THADA, LIPT1, TMPO, MYL7, MRGPRF, ZBTB9, NOP16
Column: pone.0022856.s007.xlsx-Down-reg-overrep-bp-BINGO-Unnamed_213

Genes (10): GCDH, MYL4, TRAF5, PKN3, SLC25A15, PRC1, RTKN, L1TD1, LAS1L, TCN2
Column: pone.0022856.s007.xlsx-Down-reg-overrep-bp-BINGO-Unnamed_214

Genes (9): ARHGAP10, BCCIP, MRM3, SPINT2, IDE, NOP16, B4GALT4, SLC38A2, OSBPL3
Column: pone.0022856.s007.xlsx-Down-reg-overrep-bp-BINGO-Unnamed_215

Genes (9): PLEKHG3, GRWD1, SLC38A9, FRMD6, ARHGAP19, ANGPTL4, S100A16, ESYT1, NUP62CL
Column: pone.0022856.s007.xlsx-Down-reg-overrep-bp-BINGO-Unnamed_216

Genes (8): EML3, GALNT10, ARHGAP17, ITLN2, GRWD1, B4GALT1, KNTC1, PRMT6
Column: pone.0022856.s007.xlsx-Down-reg-overrep-bp-BINGO-Unnamed_217

Genes (9): TIPIN, EPAS1, TRIM6, MT1A, ZCCHC9, NUP188, CXCL12, ASB9, S100A11
Column: pone.0022856.s007.xlsx-Down-reg-overrep-bp-BINGO-Unnamed_218

Genes (8): PVALB, PLEKHG6, DSP, INO80C, ENSA, PTPN13, PDCD2, ADAM23
Column: pone.0022856.s007.xlsx-Down-reg-overrep-bp-BINGO-Unnamed_220

Genes (7): WWC3, CDC20, AHNAK, MYL9, SUV39H1, DNAJC9, REXO2
Column: pone.0022856.s007.xlsx-Down-reg-overrep-bp-BINGO-Unnamed_221

Genes (8): BUB1, ARID3A, GPRIN2, ARHGAP22, RAD54L, CAV2, SRY, ZCCHC9
Column: pone.0022856.s007.xlsx-Down-reg-overrep-bp-BINGO-Unnamed_222

Genes (9): PTPN12, PMS1, MATR3, SSBP1, CAV1, CRB3, HACD2, TP53I3, MT1E
Column: pone.0022856.s007.xlsx-Down-reg-overrep-bp-BINGO-Unnamed_223

Genes (8): CCDC18, SPINT1, SHC1, COMMD4, CSE1L, WDR12, ARID3B, S100A13
Column: pone.0022856.s007.xlsx-Down-reg-overrep-bp-BINGO-Unnamed_224

Genes (7): STXBP2, BST2, DIAPH1, PPL, NOTCH2, RPL23A, HSD17B4
Column: pone.0022856.s007.xlsx-Down-reg-overrep-bp-BINGO-Unnamed_225

Genes (10): ANO6, TRIP10, SLC7A10, DOCK6, DFFA, CBLC, MAL2, GSTK1, SNX5, TPR
Column: pone.0022856.s007.xlsx-Down-reg-overrep-bp-BINGO-Unnamed_226

Genes (8): TRIP11, RMI1, MDN1, TIMM23, DNA2, CCDC14, HACD1, LAMA1
Column: pone.0022856.s007.xlsx-Down-reg-overrep-bp-BINGO-Unnamed_227

Genes (10): SRGN, GAL, PLK4, ZW10, ANO9, PCLAF, SNX8, PNPLA6, MT1H, SFRP1
Column: pone.0022856.s007.xlsx-Down-reg-overrep-bp-BINGO-Unnamed_228

Genes (10): LAMA5, FILIP1, HAUS1, CSF2RA, TIMCC, PLIN2, MEST, SSH3, GALNT12, GPR37
Column: pone.0022856.s007.xlsx-Down-reg-overrep-bp-BINGO-Unnamed_229

Genes (10): INO80C, VAMP8, DCP2, PLK1, SDC1, CKAP2, MIX23, PLPP2, BUB3, DIAPH2
Column: pone.0022856.s007.xlsx-Down-reg-overrep-bp-BINGO-Unnamed_230

Genes (9): PTPN6, ARHGAP28, MT1G, DIAPH3, POLD1, CAPN12, SFRP2, TESK2, SLC43A3
Column: pone.0022856.s007.xlsx-Down-reg-overrep-bp-BINGO-Unnamed_231

Genes (6): CSTF3, VASN, MT1F, CA4, ITGB5, VAMP3
Column: pone.0022856.s007.xlsx-Down-reg-overrep-bp-BINGO-Unnamed_232

Genes (7): FXYD5, ACOX2, ZNF589, TM4SF1, LAS1L, TRIP13, ZMYM1
Column: pone.0022856.s007.xlsx-Down-reg-overrep-bp-BINGO-Unnamed_233

Genes (9): JMJD1C, ACY1, HAPLN1, RAD54B, NLRP2, PUM3, TFAP2C, ALG1, ITGB1
Column: pone.0022856.s007.xlsx-Down-reg-overrep-bp-BINGO-Unnamed_234

Genes (9): PHKA2, ENG, NFE2, NRIP1, HAPLN3, ZMYND8, PRDX4, PLIN2, SLC71A2
Column: pone.0022856.s007.xlsx-Down-reg-overrep-bp-BINGO-Unnamed_236

Genes (9): ALG6, SHPK, LPP, SWAP70, H4C12, SDC1, EML4, ECPAS, CORO2A
Column: pone.0022856.s007.xlsx-Down-reg-overrep-bp-BINGO-Unnamed_237

Genes (9): PTPN2, TFAM, EDNRA, EIF3A, ESYT1, H2BC9, ME2, TMEM154, DEK
Column: pone.0022856.s007.xlsx-Down-reg-overrep-bp-BINGO-Unnamed_238

Genes (10): APLNR, ADHFE1, HJURP, PIF1, PCK2, RFWD3, PRDX3, FAR2, TARS1, EIF3B
Column: pone.0022856.s007.xlsx-Down-reg-overrep-bp-BINGO-Unnamed_239

Genes (9): ZMYM6, PPM1H, MAPKAPK3, CALML4, SYNGR1, EML3, NAE1, MARVELD3, FOLR1
Column: pone.0022856.s007.xlsx-Down-reg-overrep-bp-BINGO-Unnamed_240

Genes (8): ATIC, ITGAV, ZC3H12B, FHDC1, ALG8, TRMT5, COQ2, PTPN4
Column: pone.0022856.s007.xlsx-Down-reg-overrep-bp-BINGO-Unnamed_241

Genes (7): ABCA4, SLC25A3, PRDX1, SSB, PRRG2, PANK2, EIF3K
Column: pone.0022856.s007.xlsx-Down-reg-overrep-bp-BINGO-Unnamed_242

Genes (8): PTRH2, WRN, NAA15, CRLF3, NEMP1, EPSTI1, CEBPZ, TOR3A
Column: pone.0022856.s007.xlsx-Down-reg-overrep-bp-BINGO-Unnamed_243

Genes (6): NPM3, FRMD6, CENPO, DPPA4, TOP2A, CYB561A3
Column: pone.0022856.s007.xlsx-Down-reg-overrep-bp-BINGO-Unnamed_244

Genes (9): NMRK2, MDK, HAUS7, CENPN, CTAGE6, RSPO3, SCNN1A, TXNDC12, WDR27
Column: pone.0022856.s007.xlsx-Down-reg-overrep-bp-BINGO-Unnamed_245

Genes (10): CENPM, MT2A, TXNDC17, GLO1, SLCO2A1, EHD4, GRAMD2B, HDC, KCNMA1, MRPS9
Column: pone.0022856.s007.xlsx-Down-reg-overrep-bp-BINGO-Unnamed_246

Genes (6): ABCE1, PANK1, ATRIP, P2RY8, CENPQ, CMTM7
Column: pone.0022856.s007.xlsx-Down-reg-overrep-bp-BINGO-Unnamed_247

Genes (9): PLAAT3, TMBIM4, NSUN7, EIF3M, CEBPA, HERC5, POGLUT3, WWC3, CHTF18
Column: pone.0022856.s007.xlsx-Down-reg-overrep-bp-BINGO-Unnamed_248

Genes (8): RHOT2, CHD1L, CDK5RAP3, LPAR6, CWF19L2, CYB5A, PHF5A, COBLL1
Column: pone.0022856.s007.xlsx-Down-reg-overrep-bp-BINGO-Unnamed_249

Genes (9): YAP1, CKS1B, PTBP3, CALML4, WDFY2, GPATCH4, TMEM51, CMTM4, TMEM97
Column: pone.0022856.s007.xlsx-Down-reg-overrep-bp-BINGO-Unnamed_250

Genes (9): OSBPL1A, PAPLN, PODXL, SCARA3, NUP160, TMC6, RHOD, ZNF256, TSPAN33
Column: pone.0022856.s007.xlsx-Down-reg-overrep-bp-BINGO-Unnamed_251

Genes (9): PPP4R1, ITGA1, PRRG2, CNNM3, ATG14, TEAD4, CMTM3, MYLK, ANKRD24
Column: pone.0022856.s007.xlsx-Down-reg-overrep-bp-BINGO-Unnamed_252

Genes (9): CENPK, CMTM6, WDFY1, PMPCB, ST7, CABLES1, FBN3, ITGA2, FOXM1
Column: pone.0022856.s007.xlsx-Down-reg-overrep-bp-BINGO-Unnamed_253

Genes (6): CRYBG2, GMPR2, SLC37A4, SOX21, RHOG, SLC35F2
Column: pone.0022856.s007.xlsx-Down-reg-overrep-bp-BINGO-Unnamed_254

Paper: PMC3145766 (part 2 of 2)
